Source: Rummagene, which extracts columns of genes from supplementary tables. Genes are given as human symbols even where the study used another organism, and not in the table's order.

Genes (8): LRAT GAPDH MDK PTN LHX2 NGFR TCF21 COL1A1
Column: 41598_2024_58989_MOESM1_ESM.pdf-0-ACTA2

Paper: PMC11014936
